Paper: PMC10637681
Gene lists read by software from the paper's tables and supplementary files (Rummagene). Names were converted to human gene symbols, whatever the organism studied; row order is not kept.

Column: pone.0294171.s001.docx-0-Gene_symbol; pone.0294171.s002.docx-0-Dataset
Caption: were identified as common targets of has-mir-1247-3p in both the mirWalk and mirTarBase databases (**S1 Table**)  List of genes targeted at 3’ UTR region by hsa-mir-1247-3p obtained from mirWalk database [1].Here, each gene-miRNA pair is a validated interaction with mirTarBase [2] ID.(DOCX)  Click here for additional data file
Genes (53): PLCXD1, SLC7A11, ATP6V1B1, LDLR, CRCP, ZMYM1, SPPL2A, SRGAP1, PMPCA, AVL9, SNX22, BLOC1S3, CCDC127, ATXN3, MOB4, SPI1, ORAI2, POU3F1, CTSV, DTX3L, PBX1, STK17B, EVI5, AKR1D1, ZNF70, SLC30A7, TMEM106B, S100A16, HSD17B13, ZCCHC4, CPM, LYRM4, CENPI, RAB3B, CRX, CCSER2, ZC3H8, DNTTIP2, TP53, DUSP19, THAP6, MDM4, DNAL1, TIGAR, ZNF585B, ZNF554, ACOX1, ZNF805, HJURP, ZFP82, GTPBP10, SLC24A4, HMGB1
